Gene lists read by software from the paper's tables and supplementary files (Rummagene). Names were converted to human gene symbols, whatever the organism studied; row order is not kept.

Genes (170): AKT1, ABCC4, CDH5, CYP1A1, JUN, ATIC, MTHFR, FPGS, SLCO4C1, GGPS1, ESR1, MAPT, SLCO1B3, CSF1R, ESR2, CYP2D6, ABCC11, CYP2C19, SLC31A1, SLCO3A1, ALDH1A2, SLC22A7, ABCC10, RAF1, CYP2C8, NQO1, JAK2, ABCG2, PGD, SHBG, FMO1, ATP7B, FLT1, MAPK3, MT2A, CRBN, ORM2, SOD1, GSTP1, CYP11B1, LIG1, GSTM1, SERPINA6, ABCC6, LCK, RET, CYP2A13, PDGFRA, FDX1, FLT3, CYP19A1, HDAC1, CYP2C18, NTRK1, CYP2B6, TLR7, ORM1, CYP17A1, CRABP1, RARG, JAK1, SLCO1C1, AOX1, BLMH, ABL2, CYP1A2, RALBP1, ALB, GGH, CYP3A4, STAT5B, NR3C1, MET, DDR1, PDPK1, KIT, SLC28A2, FOLR1, SRC, MPO, FLT4, CYP2A6, IMPDH2, RRM1, POLA2, RXRG, FDPS, NR1I2, CCND1, CYP4A11, PPAT, ALPL, CYP3A5, TAP1, SLC28A3, TNF, ABL1, SLC31A2, BRAF, GART, TEK, ABCC2, SLCO1A2, ABCB1, CRABP2, ABCB11, TLR8, GSTA2, SLC16A1, RARRES1, ENPP1, EGFR, ABCC3, SLC29A1, HDAC2, HPRT1, EPHA2, FGFR2, DHFR, SLC22A8, SLC22A6, PDGFRB, STMN4, PTGS2, NFKB1, TOP2A, ALDH1A1, KDR, FYN, RXRB, SLCO1B1, NR0B1, ERBB2, SLC22A1, SLC19A1, ABCA3, PTGS1, SLC22A2, SULT2A1, ABCC1, CYP2E1, SMO, MGST2, FMO3, ABCC5, MAP2, SLC22A11, PTK6, PGR, CYP1B1, BCL2, FGFR1, GSTA1, ALK, SLC29A2, DCK, ATP7A, TOP2B, IKBKB, MAP4, GSR, CYP2C9, HDAC6, TNFSF11, GPRC5A, PSMB1, LIG3, IMPDH1, PSMB5, MAPK1
Column: pcbi.1009421.s006.xlsx-Supplementary_table_3-Unnamed_1
Caption: **S3 Table**  Description: Pairwise genes (matching drugs) with synthetic lethylity prediction Impact Score (IS) score in TCGA triple nettive braest cancer(TNBC) by DSCN algorithm calculation.IS score is compared with database DrugComb and SynlethDB real SL score data. Here, we includes 1437 drugs which all targets could cover.(XLSX)  Click here for additional data file

Genes (324): SPOPL, SDR39U1, USP6, GJB3, SULT1A1, COCH, TLE2, HROB, RASGRF2, PCK2, ITPA, MYO1D, ALPK3, SLC25A39, MDK, TSPEAR, FKBPL, APOF, NAA30, RACGAP1, MTIF2, CTSK, TSN, PCDHB13, VNN1, ZNF140, RAD51, DCTN4, H4C3, ALDH3A2, FGA, STOX1, SCN11A, ZFAND6, MOSPD3, SURF6, WDR12, PKDCC, WDR33, CYB5B, EPN1, TMCO4, ST6GALNAC2, MS4A6A, EREG, TGOLN2, ZBTB1, CCDC39, AAGAB, TRNP1, TIE1, FTL, EGLN1, MRPS18A, BEND3, ADAM12, PTGR1, ATP11A, DOHH, EFHD2, MMP3, C5AR1, MED13L, PPP6R2, KRT37, H3C10, OCLN, NEURL4, BAIAP2, CCDC150, KNDC1, PROSER1, TNFSF9, SLC30A10, FBXL17, SNAPC4, STK11, ATPSCKMT, SPIC, SLC39A10, ZNF573, CD69, GBP5, HTRA4, SH3RF1, BDH2, DMGDH, EEF1G, PRDM6, FGFR2, EPHA1, VPS53, NID1, TM9SF3, CTTNBP2NL, SMAD7, HAMP, OAT, NTNG1, GLCE, BTBD9, SIX2, DENND4B, RAP1B, PLB1, MRPL9, ERP44, CBLL1, GRHPR, ZNF423, PTGES2, NF2, RAPGEF6, DOCK4, IMP3, PALMD, ITPRIP, RPF2, PHAF1, SLC2A12, EGR4, SLC45A4, TTC39B, DDX10, FRK, MRPL12, RPL13, PTPRG, SKP1, POC1A, CASC3, MYT1, BIRC5, DUSP16, DYNC2I1, FLRT3, TOP3A, F2RL3, RPL13A, SHC4, SHROOM1, FRS2, IST1, ALK, GJA4, LIN9, S100A3, HPSE, ADAM22, GATA2, ZNF862, CA9, HSD17B8, NEK11, ACAT2, ERH, WNK1, MORN1, OPRK1, PIK3C3, SRRT, SLC25A40, MLLT6, UGT2A3, NEXN, EIF4A1, AP2M1, PSG11, ZC3HAV1L, APPBP2, ART1, GRIA4, RHOV, MPEG1, EEF2K, FNBP1, ABITRAM, AUTS2, CYTH4, ZC3H13, ARAP1, ARHGAP44, DAP3, DVL3, KCNQ3, CD27, MAP3K6, ORAI3, SIRT3, SLC17A7, GEMIN4, XDH, IFNA16, AP4S1, RNF7, COL28A1, PARD3B, ADD3, HIC1, COL5A3, PIWIL2, ZNF622, TP53I11, RNF44, CCNYL1, DIRAS1, ZBED2, UXS1, ARHGAP20, ZBED6, DSG1, DNAL4, SEMA6A, RPL39L, ADAMTS19, C3orf52, EIF5, GATAD1, IFT25, GPR22, HEG1, PHACTR4, PCDHAC1, SIKE1, APH1B, MADCAM1, PTGER1, TLCD2, WNT2B, AGFG1, HDAC2, MEGF10, NFATC3, ANPEP, LHX4, TMEM8B, PLA2G5, SLC35C1, CSRP2, CADM1, RNF26, TFR2, NMI, DGKG, CD3E, PARPBP, HELZ, MAP2K2, ANKFN1, METTL16, SAFB, MAG, TECPR1, NUF2, FREM1, TMEM44, UBE2M, SLC16A9, BDKRB1, TNRC6C, BIRC2, BAG6, TFRC, TM6SF1, ALDOC, BUB1, HMMR, SAMD11, FGF23, ARFGEF1, FILIP1L, COL4A1, WWC2, YLPM1, TMEM212, NOTCH3, MED12L, CSGALNACT2, RHBDF1, PPP1R35, APCS, PRSS55, SMAD1, KCNH5, ASPRV1, THAP5, RBM5, PPIC, SESN1, MYO1A, SRSF2, FOXD4, LAMP5, FAM13B, SLC22A9, PUS7L, TPMT, RAB3D, GLO1, FDPS, VAT1L, FYRD1, G6PC3, CORO1C, NR2C1, HSCB, B4GALNT1, COX7C, FAM13A, CDH23, BANK1, PLA2G12A, EYA3, COG6, GLP1R, EXOC1, CACNA1G, LSG1, DCAF5, ZNF780B, PRMT8, SEPHS2, TBCA, VTN
Column: pcbi.1009421.s005.xlsx-TFRC_tissue_subnetwork-Supplementary_table_2_1_stable_2_1_subnetwork_members_in_TFRB_tissue; pcbi.1009421.s005.xlsx-TFRC_cell-line_subnetwork-Supplementary_table_2_2_stable_2_2_subnetwork_members_in_TFRB_cell_lines
Caption: **S2 Table**  Description: Subnetwork SL members in TFRB tissue (stable 2.1) and cell lines(stable 2.2).(XLSX)  Click here for additional data file

Genes (321): MED13L, ZNF622, DVL3, DUSP16, DDX10, TECPR1, FLRT3, XDH, EREG, NR2C1, MS4A6A, COG6, ALDOC, ERH, COCH, MYT1, RAD51, UXS1, SAFB, ARHGAP44, RACGAP1, CLDN14, LAMP5, MTIF2, HDAC2, FREM1, BIRC5, ARHGAP20, RPL39L, SLC25A40, MAP2K2, COL4A1, ALOX15, ANPEP, HROB, GRHPR, EPN1, JKAMP, CD27, EYA3, ZNF385D, GLP1R, HEG1, SMAD1, USP6, CACNA1G, OAT, SH3RF1, NUF2, NEXN, C3orf52, AP2M1, GLO1, DIRAS1, FAM13B, DYNC2I1, MMP3, TGOLN2, RPL13A, APOF, TIE1, POC1A, BAG6, ADD3, SHROOM1, HPSE, CYTH4, MLLT6, BAIAP2, FOXD4, PRMT8, PIK3C3, ZNF140, WNT2B, G6PC3, C5AR1, RUNDC3A, MPEG1, RHOV, PTPRM, RHBDF1, LIN9, ADAMTS19, VPS53, ALPK3, MRPL12, EEF1G, VTN, MEGF10, LSG1, SURF6, FRK, CTSK, GATA2, VNN1, PARD3B, PUS7L, RHD, DOCK4, SIRT3, OCLN, EMILIN2, YLPM1, SLC39A10, COL28A1, RAP1B, KCNH5, NF2, PCDHAC1, BDKRB1, SDR39U1, DENND2A, WWC2, ADAM22, MAP3K6, RNF7, NTNG1, TFR2, NMI, KCNQ3, SESN1, ABITRAM, CBLL1, SLC25A45, TSPEAR, FBXL17, FGFR2, PCK2, ANKFN1, SPOPL, ITPA, FAM13A, STOX1, MDK, MADCAM1, FRS2, ALK, TXNL1, MED12L, DAPK1, SLC16A9, HMMR, BHLHE22, BTBD9, MRPL9, BTN3A1, FILIP1L, BUB1, HSD17B8, NEURL4, IST1, ACAT2, PSG9, CA9, FTL, PCDHB13, FKBPL, NOTCH3, ZNF862, COX7C, GRIA4, GIMAP2, PARPBP, FGA, SMAD7, RAB3D, EEF2K, EPHA1, RBM5, EFHD2, PPIC, MFAP3L, H3C10, VAT1L, DAP3, SNAPC4, CASC3, BIRC2, KNDC1, EIF4A1, TRNP1, SPATA24, SLC30A10, PIWIL2, PDGFC, EGR4, APPBP2, GJB3, SPRR4, SIKE1, MORN1, HIC1, CSRP2, ZBED6, PHACTR4, ST6GALNAC2, IMP3, GJA4, CIMIP1, MYO1D, TOP3A, SLC35C1, ZBED2, NAA30, OPRK1, CORO1C, ZC3HAV1L, NFATC3, SLC25A39, TNXB, GPR22, SRRT, POFUT4, PPP6R2, SKP1, NID1, TNRC6C, BDH2, ZFAND6, FYRD1, MRPS18A, PLEKHG5, SIX2, SULT1A1, ARFGEF1, AP4S1, PTPRG, SRSF2, PTGES2, SPIC, NEK11, DCAF5, ADAM12, CD3E, DGKG, ACTL6A, ZNF418, APCS, TBCA, ATPSCKMT, EGLN1, CADM1, EIF5, TADA1, CTTNBP2NL, RNF26, PLA2G5, ERP44, DMGDH, TLE2, PLB1, FDPS, SEMA6A, QPCTL, SLC17A7, MOSPD3, DSG1, MYO1A, AUTS2, UBE2M, FZD6, TMEM9B, TPMT, CD69, HAMP, DNAL4, USP15, RASGRF2, SRRD, FNBP1, SPDYE1, SHC4, ZNF573, CEP152, DEGS1, ZNF423, TFRC, SLC22A9, RNPC3, PALMD, FGF23, CDH23, ODAD2, GATAD1, ATP11A, AAGAB, ORAI3, IFT25, SCN11A, UGT2A3, COL5A3, TM6SF1, PLA2G12A, PHAF1, HELZ, TMEM91, ARAP1, SLC2A12, BCL2L12, CFHR4, APH1B, DOHH, CCDC39, EXOC1, RPL13, WDR33, ZBTB1, PKDCC, AGFG1, TRIM42, LMBR1, B4GALNT1, PRDM6, RTEL1, WDR12, GLCE, F2RL3, CYB5B, GBP5, WNK1, SEPHS2
Column: pcbi.1009421.s005.xlsx-TFRC_tissue_subnetwork-Unnamed_1; pcbi.1009421.s005.xlsx-TFRC_cell-line_subnetwork-Unnamed_1
Caption: **S2 Table**  Description: Subnetwork SL members in TFRB tissue (stable 2.1) and cell lines(stable 2.2).(XLSX)  Click here for additional data file

Paper: PMC9578612
